Paper: PMC6032922
Source: Rummagene, which extracts columns of genes from supplementary tables. Genes are given as human symbols even where the study used another organism, and not in the table's order.

Column: PATH-245-283-s020.xlsx-Figure_2_Drivers_Edited-Unnamed_2
Caption: Table S8. Driver mutations in POLE‐mutant cancers analysed by whole genome sequencing  Click here for additional data file
Genes (141): ACACA ACTB ACTG1 AHR AKT1 ALK ANK3 APC ARAP3 ARHGAP35 ARHGEF6 ARID1A ARID5B ASPM ATIC ATM ATR AXIN1 AXIN2 BAZ2B BCLAF1 BMPR2 BPTF BRAF BRCA1 BRWD1 CAPN7 CARM1 CAT CCND1 CDKN1B CEP290 CHD3 CHD4 CHD9 CHEK2 CLOCK CLTC CNOT1 CNOT4 CSNK1G3 CTCF CTNNB1 CTNND1 CUL1 CUX1 DEPDC1B DHX15 DHX35 DICER1 DIS3 DNMT3A EGFR EIF2AK3 EIF4A2 EIF4G1 EP300 ERBB3 FBXW7 FGFR2 FLT3 FN1 FOXA2 FUBP1 FXR1 G3BP2 GNAS GOLGA5 GPS2 HGF IDH1 ING1 INPP4A INPPL1 IREB2 KDM6A KLF4 MAP2K4 MAP3K1 MED17 MET MGA MLH1 MLH3 MUC20 MYB MYH10 NCF2 NCKAP1 NCOR1 NDRG1 NEDD4L NF1 NF2 NFE2L2 NR2F2 NRAS NUP93 PCDH18 PGR PHF6 PIK3CA PIK3R1 PIK3R3 PLCG1 PLXNB2 PPP2R1A PPP2R5A PPP2R5C PRPF8 PTEN PTPN11 PTPRU RAD21 RAD23B RB1 RBBP7 ROBO2 RPL22 RPL5 SHMT1 SMAD2 SMC1A SOS2 SOX17 SPOP SRGAP3 STIP1 SUZ12 SYNCRIP TBL1XR1 TBX3 TCF7L2 TFDP1 TGFBR2 TP53 TP53BP1 WIPF1 ZFHX3 ZMYM2 ZNF814

Column: PATH-245-283-s019.xlsx-Sheet1-Unnamed_1
Caption: Table S7. Driver mutations detected in paired endometrial intraepithelial neoplasias (EIN) and endometrial carcinomas  Click here for additional data file
Genes (16): APC ARID1A ATM CTNNB1 FBXW7 FGFR2 KRAS MSH6 NRAS PIK3CA POLE PPP2R1A PTEN SMAD4 TCF7L2 TP53

Column: PATH-245-283-s021.xlsx-EC_Drivers_Edited-Unnamed_2
Caption: Table S9. Driver mutations in TCGA endometrial cancers by tumour molecular subgroup  Click here for additional data file
Genes (149): ACACA ACTB ACTG1 AHR AKT1 ALK ANK3 APC ARAP3 ARHGAP35 ARHGEF6 ARID1A ARID5B ATF1 ATIC ATM ATR AXIN1 BAZ2B BCLAF1 BMAL1 BMPR2 BRAF BRCA1 CAPN7 CARM1 CAST CAT CCND1 CDKN1B CHD3 CHD4 CHD9 CHEK2 CLOCK CLTC CNOT4 CSNK1G3 CTCF CTNNB1 CTNND1 CUL1 CUX1 DEPDC1B DHX15 DHX35 DICER1 DIS3 DNMT3A EGFR EIF1AX EIF2AK3 EIF4A2 EIF4G1 EP300 ERBB3 FAS FBXW7 FGFR2 FLT3 FOXA2 FUBP1 FXR1 G3BP2 GNAI1 GPS2 GPSM2 HDAC3 HGF IDH1 ING1 INPP4A INPPL1 IREB2 KDM6A KLF4 KRAS MAP2K4 MAP3K1 MAX MED17 MET MGA MLH1 MLH3 MRTFA MUC20 MYB MYH10 NCF2 NCKAP1 NCOR1 NDRG1 NEDD4L NF1 NF2 NFE2L2 NR2F2 NRAS NUP93 PCDH18 PGR PHF6 PIK3CA PIK3R1 PIK3R3 PLCG1 PLXNB2 PPP2R1A PPP2R5A PPP2R5C PRPF8 PRRX1 PTEN PTPN11 RAD21 RAD23B RB1 RBBP7 RBM5 RHEB ROBO2 RPL22 RPL5 RTN4 RUNX1 SEC31A SHMT1 SMAD2 SMC1A SOX17 SPOP SRGAP3 STIP1 SUZ12 SYNCRIP TBL1XR1 TBX3 TFDP1 TGFBR2 TP53 TP53BP1 VHL WIPF1 ZC3H11A ZFHX3 ZFP36L2 ZMYM2 ZNF814

Column: PATH-245-283-s017.docx-0-HUGO_symbol
Caption: Table S5. List of IntOGen endometrial cancer driver genes used in this study  Click here for additional data file
Genes (153): ACACA ACTB ACTG1 AGO3 AHR AKT1 ALK AMER1 ANK3 APC ARAP3 ARHGAP35 ARHGEF6 ARID1A ARID5B ATF1 ATIC ATM ATR AXIN1 BAZ2B BCLAF1 BMAL1 BMPR2 BRAF BRCA1 CAPN7 CARM1 CAST CAT CCND1 CDKN1B CHD3 CHD4 CHD9 CHEK2 CLOCK CLTC CNOT4 CSNK1G3 CTCF CTNNB1 CTNND1 CUL1 CUX1 DEPDC1B DHX15 DHX35 DICER1 DIS3 DNMT3A EGFR EIF1AX EIF2AK3 EIF4A2 EIF4G1 EP300 ERBB3 FAS FBXW7 FGFR2 FLT3 FOXA2 FUBP1 FXR1 G3BP2 GNAI1 GPS2 GPSM2 HDAC3 HGF IDH1 ING1 INPP4A INPPL1 IREB2 KDM6A KLF4 KRAS MAP2K4 MAP3K1 MAX MED17 MET MGA MLH1 MLH3 MRTFA MUC20 MYB MYH10 NCF2 NCKAP1 NCOR1 NDRG1 NEDD4L NF1 NF2 NFE2L2 NR2F2 NRAS NUP93 PCDH18 PGR PHF6 PIK3CA PIK3R1 PIK3R3 PLCG1 PLXNB2 POLE PPP2R1A PPP2R5A PPP2R5C PRPF8 PRRX1 PTEN PTPN11 RAD21 RAD23B RB1 RBBP7 RBM5 RHEB ROBO2 RPL22 RPL5 RTN4 RUNX1 SEC31A SHMT1 SMAD2 SMC1A SOX17 SPOP SRGAP3 STIP1 SUZ12 SYNCRIP TBL1XR1 TBX3 TFDP1 TGFBR2 TP53 TP53BP1 U2AF1 VHL WIPF1 ZC3H11A ZFHX3 ZFP36L2 ZMYM2 ZNF814

Column: PATH-245-283-s022.xlsx-CRC_Drivers_Edited-Unnamed_2
Caption: Table S10. Driver mutations in TCGA colorectal cancers by tumour molecular subgroup  Click here for additional data file
Genes (92): ACO1 ACSL6 ACVR1B AKAP9 APC ARID1A ASPM ATM ATRX AXIN2 BCOR BMAL1 BMPR2 BPTF BRAF BRWD1 CAD CASP8 CDC73 CDK12 CDKN1B CEP290 CHD4 CHD9 CLSPN CNOT1 CREBBP CTCF CTNNB1 CUL1 DIS3 DNMT3A EGFR ELF3 FBXW7 FN1 FOXP1 FXR1 GATA3 GNAS GOLGA5 IDH2 ITSN1 KRAS MAP2K1 MAP3K4 MECOM MED12 MED24 MGA MSR1 MYH10 NF1 NR2F2 NR4A2 NRAS NTN4 NUP107 NUP98 PCBP1 PIK3CA PIK3R1 POLR2B PPP2R1A PTEN PTGS1 PTPN11 PTPRU RAD21 RBM10 RTN4 RUNX1 SF3B1 SMAD2 SMAD4 SMC1A SOS2 SOX9 SRGAP3 STAG2 SYNCRIP TAF1 TBX3 TCF12 TCF7L2 TGFBR2 TP53 TP53BP1 TRIO WIPF1 WT1 ZC3H11A

Column: PATH-245-283-s018.docx-0-HUGO_symbol
Caption: Table S6. List of IntOGen colorectal cancer driver genes used in this study  Click here for additional data file
Genes (94): ACO1 ACSL6 ACVR1B ADGRL2 AKAP9 AMER1 APC ARID1A ASPM ATM ATRX AXIN2 BCOR BMAL1 BMPR2 BPTF BRAF BRWD1 CAD CASP8 CDC73 CDK12 CDKN1B CEP290 CHD4 CHD9 CLSPN CNOT1 CREBBP CTCF CTNNB1 CUL1 DIS3 DNMT3A EGFR ELF3 FBXW7 FN1 FOXP1 FXR1 GATA3 GNAS GOLGA5 IDH2 ITSN1 KRAS MAP2K1 MAP3K4 MECOM MED12 MED24 MGA MSR1 MYH10 NF1 NR2F2 NR4A2 NRAS NTN4 NUP107 NUP98 PCBP1 PIK3CA PIK3R1 POLR2B PPP2R1A PTEN PTGS1 PTPN11 PTPRU RAD21 RBM10 RTN4 RUNX1 SF3B1 SMAD2 SMAD4 SMC1A SOS2 SOX9 SRGAP3 STAG2 SYNCRIP TAF1 TBX3 TCF12 TCF7L2 TGFBR2 TP53 TP53BP1 TRIO WIPF1 WT1 ZC3H11A

Column: PATH-245-283-s015.docx-0-Gene
Caption: Table S3. Genes included in custom molecular inversion probe panel  Click here for additional data file
Genes (30): ACVR2A APC ARID1A ATM B2M BCL9L BMPR2 BRAF CTNNB1 ELF3 FBXW7 GNAS KRAS MLH1 MSH2 MSH6 NRAS PIK3CA POLD1 POLE PTEN RNF43 RPL22 SMAD2 SMAD4 SOX9 TCF7L2 TGIF1 TP53 ZFP36L2

Column: PATH-245-283-s023.xlsx-lumc_supp_drivers_edited_1_1-Unnamed_2
Caption: Table S11. Driver mutations in endometrial cancers analysed by Ion Ampliseq Comprehensive Cancer Panel  Click here for additional data file
Genes (7): APC ARID1A NF1 PIK3CA PIK3R1 PTEN RB1

Column: PATH-245-283-s023.xlsx-lumc_supp_drivers_edited_1_1-Unnamed_4
Caption: Table S11. Driver mutations in endometrial cancers analysed by Ion Ampliseq Comprehensive Cancer Panel  Click here for additional data file
Genes (20): AGA AGT ATM CAT CGA DOCK11 FBN2 GAA GCA GCG GGCT GLS GLYAT ITGA2B PCYT1A QPCT SFXN1 TBX1 TSHZ1 UGT8
